Gene lists read by software from the paper's tables and supplementary files (Rummagene). Names were converted to human gene symbols, whatever the organism studied; row order is not kept.

Genes (5): CAT GPX1 HMOX1 SOD1 SOD2
Column: main.nxml--Gene
Caption: The expressions of antioxidant-related genes are presented in **Table 8**  Effects of dietary glycerol monolaurate on jejunal antioxidant capacity associated genes of lipopolysaccharide-challenged broilers.1,2CONNrf2HO-1SOD1SOD2CATGPX1

Genes (14): CAT CLDN1 CLDN2 CLDN3 GAPDH GPX1 HMOX1 IL6 OCLN SOD1 SOD2 TBP TJP1 TLR4
Column: mmc1.docx-1-Gene
Caption: Multimedia component 1

Paper: PMC9307562
